Source: Rummagene, which extracts columns of genes from supplementary tables. Genes are given as human symbols even where the study used another organism, and not in the table's order.

Genes (10): GPX1, GPX4, PRDX1, PRDX2, PRDX3, PRDX4, PRDX5, PRDX6, TXN, TXNRD1
Column: main.nxml--Gene_name
Caption: GPX1_C156, GPX4_93, GPX4_C102, PRDX1_C173, PRDX2_C172, PRDX3_C229, PRDX4_C51, PRDX4_C245, PRDX5_C100, PRDX6_C47, PRDX6_C91 (Figs. S31–32 and **Table 1**)  MS analysis for the specific sites of representative proteins involving in redox homeostasis and quantitative result in previous results of RD-ABPPTXNTXNRD1KQLDSTIGIHPVCAEVFTTLSVTKGPX1LITWSPVCRGPX4ILAFPCNQFGKPRDX1PRDX2PRDX3PRDX4HGEVCPAGWKPGSETIIPDPAGKPRDX5PRDX6DINAYNCEEPTEKLPFPIIDDR

Paper: PMC10755098
